Paper: PMC4039463
Gene lists read by software from the paper's tables and supplementary files (Rummagene). Names were converted to human gene symbols, whatever the organism studied; row order is not kept.

Column: pone.0097842.s002.xlsx-TS1-Table_S1_Differentially_expressed_genes_in_cervical_carcinomas_compared_with_normal_cervical_epithelium
Caption: and Table 2. We identified 2,006 altered genes (9.5%), 57.6% downregulated and 42.4% upregulated (**Table S1**)  Differentially expressed genes in cervical carcinomas compared with normal cervical epithelium. a. The list of genes was obtained by comparing the cervical carcinomas with the control group. The whole-set analysis used 27 tumors and 17 controls. Comparisons of groups with high and low copy number used 10 tumors in each case and the same control group used for the whole-set analysis. The value of score-(d) corresponds to the whole-set analysis. b. Fold change is calculated by dividing the intensity signals of cervical tumors by that of healthy controls. Empty cells indicate that a gene was not deregulated in the comparison indicated in the column title.(XLSX)  Click here for additional data file
Genes (2189): SDC2, RNF125, USP1, P2RY14, ZNF304, ATXN7L1, RBM43, GBP5, NFKB2, PDE3A, FABP12, SPON1, TRIM13, PHC1, SESN1, EIF2B5, SPAG5, MCM4, MAMDC2, HTATIP2, FOXRED2, SVEP1, ARRB1, PDXK, PSMB10, RGS1, TSHZ1, AGRN, ZNF382, MFGE8, CEP85L, CMC2, BBOX1, MORC4, FAM20C, KBTBD12, GUCY1A2, GGTA1, PXDN, RHPN2, GIMAP8, DPP6, ANO2, OMD, SPRY1, NDRG2, KPNA5, ARMCX2, KRT19, DDIT4L, PLAC1, FAXDC2, GCOM1, ZNF462, FGD6, METTL24, TUBB, H2AC21, ITGBL1, FAT1, FGD5, MOXD1, SASS6, RBP7, HLTF, PCSK5, PLEK2, APLN, RBM15, ALKBH6, SOCS5, LRP8, SKA1, H1-6, RANBP1, PSMC4, GALNT2, AURKA, TBCCD1, H3C6, ACOT9, FXYD6, PEG3, PLAG1, PIEZO2, GPR180, RAPGEF3, CDCA7, SULT2B1, CA2, RBL1, TMEM119, ZNF704, GRIA3, H2BC17, TSPAN15, DLC1, ATP13A3, SLX1A, EXOSC2, NR5A2, MICOS10-NBL1, AOX1, TDP1, GTF2IRD2, SPC25, CSRNP3, KNL1, ATF3, C1orf21, SHISA6, TOMM34, CCDC88C, IGF1, STXBP5L, DNAJB11, DSG2, TSHZ3, CXCL11, PTPRF, NCEH1, AQP1, ARL6IP1, A2ML1, H3C7, NOSTRIN, JAZF1, SLC16A3, PDK4, ANGPT2, GUCY1A1, BST2, SNURF, DBR1, PRKG1, H4C3, GALNT13, SMARCD3, IFI30, CENPQ, SNRNP25, CTPS1, GARNL3, ALG10B, H2BC12L, HSD17B11, FAM114A1, DTX3L, PLAUR, ATP8B2, RFTN2, NRXN3, GDPD3, KLHL35, DCN, PLEKHG4, NCAPH, H3C15, ORC6, AP2S1, ITGB6, TOP2A, TOP3A, CDKN2C, PTGFR, ALOX12, NACC1, ZNF483, LRCH2, CLDN1, RRAGD, H2BC21, BLID, SFXN1, STK33, SPATA7, PARVA, STARD13, SERPINF1, RAD23A, GPRASP1, EFTUD2, TNFRSF10B, CLDN17, GINS1, PSMA6, RPN2, HNRNPF, KIAA0825, ZIM2, ZEB2, CRYL1, CRISPLD1, MOSPD1, SLC30A4, SNRK, PDIA5, TFPI, TRAF4, PALB2, NFE2L3, CTSG, RGS5, COX17, LSR, RGS13, STYK1, PKM, CEP19, CPEB3, ABCG2, SLC16A6, BORA, SIPA1L1, FAAP24, GEMIN7, ZNF385D, SLC16A4, SUV39H1, CD36, H3C13, ADCYAP1R1, PIP4P2, EGLN3, DRAM1, CCDC3, GPI, AVPR1A, DPT, CYYR1, SYMPK, SHKBP1, PPL, PTAFR, APOL1, CXCL9, TXNDC12, H2AC15, LDB2, MASP1, ZFHX4, PRELID2, RBBP7, PGAP6, ADGRD1, IL36A, MLF1, ZNF493, ZNF776, ABCB1, NLRC5, APBB1, SCN8A, SHC3, MYH11, RRM1, ANTXR1, RFC2, ESCO2, QPCT, CLPTM1L, ZNF208, IGFBP5, IRF1, ATP6V0B, IQGAP3, NETO2, TMOD1, TACR1, EMP1, GINS4, HOXC6, ZNF441, KNTC1, PFKP, TGFBI, MAS1L, PID1, CREBRF, FZD6, CAB39L, MGARP, TIMELESS, CFAP20DC, ZGRF1, GASK1B, MED14, PARM1, TCEAL1, CHI3L1, COL3A1, CCN5, PDE7B, ABCD1, SASH1, CD200, CNRIP1, NOMO3, TIMP3, ZNF528, LRRN3, TDRD3, SPRR1A, LAGE3, CCN2, BUB1, LRRC8D, MMP13, RSRC1, CXCL12, PTPRD, AKAP5, CEP250, HELLS, SFMBT1, WDR19, CHEK1, PRELP, ABRAXAS1, MINDY3, GSS, PVR, RFC3, STARD9, MYO19, SENP5, PCYOX1, BCAP29, DNAJB4, ADPGK, EIF2S2, B4GALT4, FKBP7, NCAPD3, PRSS23, ALG10, NAP1L2, YWHAH, CCN1, CASP2, RUNX1T1, NAV3, H2BC13, PHKG2, CDK2, HLCS, SELENOM, AFF3, CD274, PGP, NHSL3, CRCT1, STRA6, KCNIP4, H3C14, POLE3, SLC9A1, SEMA5A, IL34, KPNA1, DSN1, FUT8, SYNGR1, CKS2, RUVBL2, NASP, NPC1, PRR11, CDH3, CPEB2, CEP295, SLX1B, OSBPL11, CDH2, TGM3, TMPRSS11A, SLC6A8, GALNT16, ELF4, AASS, PCLAF, NDRG4, TSPYL5, ACTL6A, TRIM59, OLFML3, MAML3, SACK1D, ZNF471, H4C9, SLC1A5, HOPX, PROK1, E2F2, SKA3, TOR3A, TTYH3, SDC4, EPHB2, CHML, STMN1, CEP112, ADD1, CDK16, CC2D2A, CENPO, SRPX, ECM2, KIF18B, TTC28, RPTN, BDH2, CLIC3, SSBP2, GJB4, FNDC3B, CORIN, CCL21, CRNN, DCLK1, WDR5, PUDP, SOBP, NUP155, ISLR, JAG2, TROAP, CCDC107, FBXO5, GPR22, CNTN3, CYBRD1, CEP152, UBE2E2, ABCA5, SETBP1, COL14A1, ZFP64, ANKRD44, NCAPD2, LAMA2, CACNA1D, PPP4C, WNK3, HCCS, ELMO1, MMS22L, E2F3, RPL39L, BCAT2, SNCAIP, KRTCAP3, NR3C2, F8A2, GLI1, PDGFRB, PDE5A, EBPL, MMRN2, SLC16A7, ACACB, NCAPG, MGP, EID1, FAM24B, LRR1, CDC20, UBL3, F13A1, TMEM54, ZNF404, ABCF3, TIMP2, ZNF433, BRIP1, ABLIM3, RIBC2, PSMB5, HABP4, SNRNP40, MTCL3, GGT5, KLF4, ZDHHC15, ATF5, IGFBP7, MRC2, LPAR1, CDKN3, SYNPO2, LRRC17, MMP10, ARL6IP6, CDC25A, ERCC6L, FANCC, EGR1, TMEM220, UCHL1, EPS8, MAP1A, HCFC2, SECTM1, CA5B, CREB3L2, FANCA, PRDM5, CYP4F22, EDA2R, ATP2C1, MMP9, DEK, HSPB6, TSC22D3, POLR2H, MPDZ, SLC20A1, NOMO2, IFIT3, GNA14, EMC9, KIF15, EZH2, RASSF8, PEAK1, XPO5, ZBTB4, PPP2R5A, NUDT6, LRRK2, KRT1, TPX2, CDC6, TSPYL2, ITPR2, DMKN, MSRB1, JUN, ACSS3, RAD51AP1, H4C12, EDNRA, TPST1, ANTXR2, ME3, FAM110A, ADAR, FBLN1, SLIT2, F8A1, N4BP2L2, PDIA4, PRLR, PXMP2, TRIM28, WDR76, SFXN5, PDE1A, L3MBTL3, OAS3, LHX2, SCNN1B, KRTDAP, CELF2, NR2C2AP, HAPLN1, MTF2, NDC80, ABCC3, BBS9, NDN, CYREN, SOX5, RMI1, PDE8B, TMPRSS11E, MRPS15, H2AC19, HFM1, KLHL3, CD248, KAT6B, CMTM1, LAMB2, NFATC4, RIMS2, EXO1, BCAP31, UTP4, HORMAD1, TRMU, PSMD11, NPY1R, SH3BGRL, ADGRL2, GTF2IRD2B, SCARA5, RPA2, POLQ, LOXL2, CDCA4, CHRDL1, CHEK2, GNAL, HAUS8, OSGEP, PCDHB4, WARS1, FGF10, LIMCH1, SMG5, RCCD1, BOC, INSYN1, MAD2L1, KALRN, EIF4B, ZEB1, EPDR1, CPXM1, GMPS, ENPP3, RGL1, HJURP, EMP3, BICC1, LSAMP, FAM110B, EDN3, PDGFD, MCM5, VSTM4, CRISP2, CDH5, AURKB, MPP7, CSGALNACT1, BAZ2B, CENPN, CD302, CNTN1, NAAA, BCL2L12, YPEL5, RHOBTB1, CALCRL, BAK1, TNFRSF10A, WIF1, GSK3B, ANKRD31, MEA1, ISY1, TREM1, VGLL3, KIT, H1-3, NDE1, MKI67, MRPL47, ID4, H2AC25, LPIN1, SLC9A7, EIF4E3, NEK2, TRPS1, FGF14, TRPV4, PEDS1, BCL2L1, UMPS, ZNF660, ZC3H12B, SYNJ2, NLGN1, MYCT1, KCNS1, MBD5, NUP210, CENPA, STIL, ARHGAP4, ABCC9, MVP, EFNB2, ZNF583, IGFBP6, UBE2V1, NBL1, ICA1L, EPHA6, CCDC134, ARMH4, DKK3, RUMY2, HAND2, JAM3, RPL21, MYLK, NOP56, CENPE, ARHGEF26, ZNF625, MBOAT7, CTSF, DTYMK, MTBP, PXYLP1, NEFH, GYS2, WNK1, EMX2, PALLD, KIF20B, IRAK1, FANCB, PPT2, RHOJ, MPPED2, HLA-B, CDK4, CLDN16, CSTF2, ZNF85, DENND2A, DEPDC1, RPL9, GJA1, GRIK2, TIMM8A, H4C4, TUBG1, HYDIN, CENPU, HLA-F, ZNF568, BNC2, TTC6, ANKFN1, CCR8, BLM, BLTP3A, DDIAS, AMY1A, CCBE1, MRPL17, PAPPA, PBK, ALDH1A1, HPGDS, PBX3, FGF13, KIF23, CABCOCO1, BST1, MSH6, YARS1, FAM107A, ESYT3, SLC18A2, TCP11L2, CSMD3, NUP85, MEI1, TMEM106C, MYORG, PTCH1, DCLK2, ROR1, HCAR3, MRPL51, MSL2, NUP93, LIN7A, UNG, RYR2, ZWINT, PPP5C, YOD1, ZNF25, SLC7A7, ZC3H6, BEND5, POLA1, CITED2, TIMM50, ILRUN, TTK, ACADSB, F8, GOLGA6L10, WASF3, EFHD2, PI16, DDX11, FLG, H2AZ1, SORBS1, PTTG1, DNAI4, WDR17, MCM10, RAD54L, HASPIN, OIP5, CHAF1A, NIPSNAP3B, H4C11, PAM, MND1, RAB11FIP2, TRAF3, H3C4, TMEM171, GIMAP6, UQCC2, UBD, ZNF429, TRAF2, DARS2, THSD4, RND3, CPPED1, RHOB, HLF, DLG2, FGF2, TDRKH, KIF22, AEBP1, FBLN2, MRPS12, LDHA, RASA4, ARHGAP28, C7, CDA, SFRP4, PSMB4, SYNE2, CIPC, RBMS3, SPNS2, RAD51, SCUBE2, RPS6KA1, CHRNA5, GPM6B, LHFPL6, RPS25, STXBP1, PLXDC2, TCF19, RXFP1, FREM1, KHDRBS3, H2AC20, FANCI, ZBTB20, H2BC18, PLOD2, KIF11, MRPS6, REV3L, AMPD3, FRA10AC1, APBB2, RUMY1, ZNF426, LANCL1, SELP, IVL, KLF6, MELK, SKP2, ECT2, LAPTM4B, PRKN, BORCS7, PSMA5, EIF4G1, RSPO3, PLN, SLC1A2, HPRT1, PREPL, NTNG1, DEPDC1B, TMEM254, ENO1, RPSA2, PIK3AP1, GMNN, LEPR, PSME2, MOCOS, TBX3, ICAM1, EPHA3, ECI1, MLLT10, KIAA0408, CFD, ANO10, GINS3, CCDC80, DCTPP1, SOSTDC1, NYNRIN, ZYG11A, FBN1, PIK3R1, LTBP4, ZNF614, KAT2B, GTSE1, TACC1, STXBP5, MFAP4, SLC16A1, GOLGA6B, PWWP3B, CTTNBP2, ARHGEF9, CLK1, SH3BGRL2, EIF3L, PGR, MRPL37, EPSTI1, RUMY4, TCP11, LAMB3, SMARCA1, TRHDE, RPL15, STAG3, STS, MS4A2, PRRX1, PROS1, ABCD2, DNMT3B, H2BC9, RASA4B, ADAMDEC1, POLE2, CALR, CELSR3, AMY1B, APOBEC3B, TOPBP1, KIF4A, MYO1B, RASSF9, ZNF367, GPR63, MAGEH1, LEPROT, PLA2G7, FCGR3A, H4C5, DEPTOR, ABCA8, ACAD9, ARL15, CXCL8, SMPDL3B, DES, UBR7, ME1, CACNA1C, NAA50, DACH1, CKS1B, CCSER1, PLP1, SULT1A3, GAB1, RAB3IP, GPR137C, SDHA, RPS12, MRGPRF, PKD1L2, MET, VRK1, THSD7A, H4C6, MMP2, PRR16, HSD17B14, GPX3, RPS6KA6, PRPS1, PKD2, GPRASP2, CCL14, HOXC9, SNX10, RPL22, COL24A1, MUSTN1, KNSTRN, ARL6IP5, ZNF43, PEAR1, RUVBL1, EFEMP2, RFC4, EGFL8, SLC27A6, HDX, MTFR2, PPM1K, ITGB4, SPATA18, TAP1, GNG11, CD34, AXIN2, EIF3E, ZNF253, F8A3, PRKAR2B, ATP6V1C2, SMOC2, IL4R, STAT1, SNRPG, KCNJ8, ZSCAN18, MAP2, ARMCX5-GPRASP2, RPP25, HBB, CEP55, KIAA0232, TFRC, FHL5, PPIH, MITF, SRXN1, PRC1, LRRFIP1, VSIG10L, ADAM33, ZNF134, DSCC1, SANBR, NTS, WDR54, TFF3, PSRC1, BEX4, ACTMAP, TMEM120B, JAM2, INHBA, IL12RB2, PARP2, GAPDH, MYO15B, TCF4, ACADL, SYCE2, TNFRSF10D, PRSS3, SLC16A9, H1-2, ZNF608, ASF1B, GJB3, FEN1, SNRPB, H2AC7, AOC3, LTBP1, PAMR1, LRRN4CL, PTN, TGFB3, CENPI, ARHGAP11B, CIT, MEF2C, PEMT, CASTOR1, PSMD2, NRN1, ELAVL2, BOLA3, ZNF695, ZNF506, PLK1, ADAM22, SSPN, GTF2E1, KCNK1, FERMT2, SDS, H4C15, PFKFB4, PLCD1, PRDM15, FAM25A, H2AC18, CORO2A, SLFN12L, CCNE2, ADRA2A, NRIP3, SLURP1, PLCB4, ADIRF, MICB, SLC2A1, COL6A3, POLD3, SLC15A3, MARVELD3, GLA, TRPC6, ZNF423, DIO3, OCIAD2, TPRG1, AR, LRRC2, FOXP2, H2BC11, SEMA6D, EMC1, DCHS1, FANCE, ITGA9, FGFR1, ERCC6L2, CLIP3, WDR53, ADCY2, F10, CDK5RAP1, ESD, FAM180A, PTPN6, ATP1B2, ZNF91, RAE1, KLK7, ZNF350, ZNF248, CENPM, DTWD1, RPL10A, ANKRD35, PRICKLE1, HK2, KLKB1, MCM2, EML2, POLE, ZNF486, ADAMTS10, SLC24A3, MAN1A1, ARPC1B, KDR, APOO, POLR2M, ZNF626, SCEL, CEP97, RNF146, BMERB1, XAF1, LGALSL, ATRNL1, PGM5, SLC8A1, CKMT2, ZNF540, PEDS1-UBE2V1, MMP3, ITM2A, OAS2, TMT1A, RDH12, C5orf34, GSTM5, IGIP, SNRPN, LDHC, ECE1, KIFC1, H3C12, FIRRM, ZFP82, MYBL2, EPHA7, LIG1, CCDC150, PCDHB2, CAV1, SMC1A, CRTAP, CLIC5, GZMB, SLC5A3, RARRES2, TAGLN2, SPRY4, PTGER2, DQX1, DAAM2, SECISBP2L, SLC43A3, FAM3D, MYZAP, PABPC5, PPP1R3C, ENDOD1, IL1B, KIF18A, DIPK2B, KIF14, ERV3-1, ENPP1, FCGR3B, NCF2, MAGI1, DPP3, NRM, MASTL, WDR62, LRP1, PTGDS, CKAP2, LCE3D, SALL4, FBLN5, ENDOU, CDKN2A, PSMB9, ACVRL1, PCCB, LAMP3, PNISR, SMG9, MYADM, POLA2, DNM3, THOC6, HLA-C, CLEC3B, H2AC13, UBE2T, PCDHB5, SMC1B, PSMD3, ZNF90, NDUFAB1, NMT2, NR4A3, ATAD5, E2F1, SEMA4B, NUSAP1, CAP2, TRAIP, ASS1, ZNF492, CXCL10, PKMYT1, MGME1, H3C10, KLHDC1, FOSB, CDCA8, RCAN2, ZNF844, SMS, TBC1D4, CEP126, CNN1, HSPA12A, PHF19, DNA2, C14orf132, RPN1, PRDX4, USP18, KLK11, DDR2, GHR, PGBD5, ATAD2, CDC25B, MTHFD1L, NEDD4L, LGI4, CENPW, UBE2S, ARHGAP20, PCDHB6, OLFML1, ITGAX, TMEM63B, PBX1, ADCY4, ACKR1, STRIP2, NT5E, CXCL16, TBX15, KLK12, AKR1E2, HLA-A, DST, OSR1, THRA, H3C1, GYPC, CHAF1B, SMPDL3A, SFRP1, SENP2, H3C11, HSD17B13, FGF7, FLRT2, ZFP28, FCER1A, SHMT2, CCDC6, CEP78, XK, PLAGL1, XRCC4, COMMD2, NSD2, POLD1, INAVA, MAN1C1, AIM2, KCNMA1, CMIP, FAM111B, RNF212, CABLES2, NR2F1, TNS1, HS6ST2, ZC4H2, TMEM47, CWH43, MOV10, TAFA2, GABARAP, SLC38A1, SFTA2, MSX1, LILRB4, TK1, SLC9A9, PTGIS, SULT1B1, ACOX2, COA7, ARHGEF25, UBE2C, ITGA8, BCHE, PTPRH, APOD, SEMA3D, HAPLN3, CENPK, PPP2R2C, GCNT4, ANK2, VNN2, PAG1, GREB1, TANC2, RGS2, ULBP3, ABI3BP, SPRR3, GASK1A, VSIG1, HNMT, ITPR3, RELB, SPINK5, GAS7, E2F8, MAB21L4, ITGB3BP, TUBB4B, IPO9, CD80, HAUS5, CDCA3, PCP4, SKIL, ADRA2C, UHRF1, PSMC3IP, ZNF470, EDARADD, STIMATE-MUSTN1, ANGPTL1, RGS7BP, MYO10, ZNF320, ADGRL4, COL21A1, TNFRSF9, ARHGAP10, SULT1A4, RECK, DPY19L2, GART, RCC2, MMP14, SPARCL1, ARMCX1, PRTG, FZD4, TRDMT1, CPAP, TUB, TRO, APOC1, XYLT1, CYSRT1, BRI3BP, CSNK1G1, PODN, PDE2A, APCDD1, CNIH4, TEX30, NCCRP1, PER1, PLEKHA5, C16orf89, PSMB2, PRPF4, NDST3, FGF9, TAP2, IL6ST, UHMK1, SGCD, GULP1, LYVE1, LY6K, RERG, DDAH2, ADAM8, CLU, FZD3, RNF19B, ZNFX1, FMOD, CACHD1, PYGO1, EZH1, PARP12, FFAR2, KPNA2, GFRA2, ZNF675, DYNC2I2, HBA1, LAMC2, HPS3, CCNE1, SBNO2, HBA2, KCTD5, LAMP5, TM4SF18, NUP62CL, ATP1A1, TCEAL2, TAPBP, MAD2L2, EXOSC7, ZNF544, BUB1B, FIBIN, STMN2, PLSCR1, CDH6, TYMP, CLSPN, H4C2, LIPH, RGN, DKK1, PCOLCE, IRAK1BP1, HGF, RNF168, HINT2, ANKRD46, IGF2BP2, GPR143, SGCE, NR2F2, PCDHB16, CAMLG, IRF9, MATN2, ZNF117, VIPR2, PTPRM, CALCOCO1, FAT4, SMC2, RNF150, GALNT14, ZNF541, MAPK10, FANCD2, MTHFD1, CDO1, SPP1, ABLIM1, NOMO1, H4C13, JPT1, PALM, LRFN5, HPGD, NPR2, EME1, TCEAL6, RANGAP1, MCM7, RBM24, ZNF93, CCNF, EPHA5, PSMC1, SELENOP, ARLN, FYCO1, RNASEH2A, LMOD1, GSN, AGMAT, STK17A, MEIS1, ZRANB1, LIFR, EPHB6, TNFRSF12A, H2AC11, HOXA11, DUSP1, E2F7, FAM20A, TMEM41A, CXCL14, AADAT, ZNF677, DSEL, ZBTB16, BBS2, HBP1, CMPK2, ANKLE2, PCDHGA11, CGAS, ABCA6, DLGAP5, MICU3, CDK1, ANKS1B, SYNE1, CDCA7L, OSBPL5, PSMB3, PRICKLE2, RAET1E, RBPMS, SDR9C7, SOX30, ZFP36, KLK10, SHCBP1, REC8, PPFIA2, VAT1, NUB1, H2AC16, PDZRN3, ZNF880, CIRBP, FAM25C, BCL2L11, CA9, IFI6, ENO2, SERTM1, CKLF, RACGAP1, USP10, KCNAB1, ZFPM2, XRCC2, ANXA1, TTI1, IRAG1, RPS23, ZNF20, SMYD2, ARHGAP6, SOCS2, FBXL7, IL32, ZDHHC23, HS2ST1, MCM6, FHL1, CPOX, MAOB, CYP4V2, ZNF280D, NDP, MUC15, PTCHD4, DNMT1, EIF4A3, CENPL, TNS2, HIGD1A, H2AC14, C1QTNF7, KIF24, PCDH18, HMGB2, ACAT1, FOXD1, BRCA1, NOAZFP, NUF2, MYO3A, RRM2, CDC7, CTSK, CEP72, CDH11, PRSS27, SLC19A2, TSPAN7, ITGA2, TTLL3, PLPP1, DIXDC1, SH3BP5, SMC4, CENPH, SLC5A1, CKAP2L, AQP9, H2AC4, RTP4, LONRF2, SNX9, LRRC4C, ZNF415, F11R, MRGBP, LONRF1, HSPB8, CBX7, PRAG1, CXCL1, ADCY3, ANO4, CCDC18, ZDHHC21, MCM8, RCN3, ABCG1, ORC1, SHOC1, CX3CR1, RUFY3, CSRNP1, PARP14, EFNA1, TIPIN, SIRPG, CPQ, KRT13, CCL18, NEIL3, LRRC42, H3C3, MMP1, FXYD1, APH1B, GSTM2, OTUD7A, H4C8, KANK2, TEK, SPC24, ACOX3, CYP1B1, ANG, HPSE2, RAD9B, REEP4, ALDOA, FANCG, ARHGAP11A, TCEAL7, AJUBA, CCDC77, HMGB3, CBLC, NAP1L3, AARS1, SLC5A8, GSTA4, CDH19, ISOC1, MSH2, SUV39H2, PAFAH1B3, ALG3, PDGFRL, CDT1, HMCES, CYRIA, TMEM100, PKIG, EML4, CDC45, ZCCHC24, IFI35, CCNA2, CXorf38, CLPTM1, MEST, NR4A1, PCNA, TNXB, FAM13C, EIF4EBP1, PPT1, TRPC1, DIAPH3, PODXL2, CENPF, GLIPR2, H2AC12, GLRB, RAPGEF4, MTHFD2, PIGX, ZNF287, SERINC2, PLA2G4A, OSMR, KLK8, NUP205, PXK, MLLT11, ANKRD29, SLC2A13, DTL, LUM, CYRIB, IL18, PRRG1, HDHD5, SCN7A, ZNF582, TMPRSS4, GNPTAB, UST, LPAR6, CEP85, GEN1, TET1, TTF2, HROB, CRISPLD2, KRT4, QTRT2, EREG, FAM25G, IDO1, TYMS, ZWILCH, KLF8, DKK2, DHRS13, PLXNA1, RNF180, CAT, SCNN1G, EBF1, AIF1L, PARD3B, ABCA9, LMNB1, OSR2, H2AC17, LMNB2, GREB1L, MAP3K13, DORIP1, PDCD4, PIMREG, MTURN, SPINK7, GPT2, ILF2, LCE3E, MUC21, EPGN, TMPRSS11B, NAALAD2, OR2B6, GOLGA6L9, TMC7, COLEC12, ARMCX4, PITPNM1, PARP1, H2AC8, PLSCR4, BCAR3, MAL, PLAT, MFHAS1, LAMA5, H3C8, ANLN, LSG1, NOP53, ADGRB3, PARP9, FOS, ADAM9, ITGA3, MAGI2, PDPK1, FOLR2, SYT11, CCNB1, PSMB8, ERI3, CSE1L, PLPP3, KIF4B, TCEAL4, H4C14, LIN9, SMIM14, CPEB1, BAIAP2L1, LRRFIP2, PRKDC, SLC9B2, SETD7, PLOD3, NCOA1, PLA2R1, AKT3, FOXM1, KRT17, MIS18A, KIF2C, LRRTM4, UCK2, HEPH, SPEF2, PARPBP, S100A4, FRZB, DCLRE1B, NCAPG2, MPHOSPH9, GPNMB, NIPAL2, ADAMTS19, LDOC1, TMBIM4, PCDHB15, TJP1, MTMR10, ALDH9A1, NBEA, HTR2B, ADAMTS1, PAQR4, NUP107, MCM3, CDC25C, NME5, PCDHB13, NOVA1, ALDH1A2, CCNB2, MYRIP, SLIT3, H2AZ2, SYTL4, ESR1, TMEM132C, IL1R1, SEMA3E, TSGA10, VCP, BCL2, ZNF165, TOM1, SLFN13, CDCA2, SPATA6, TGFBR3, VAV2, SLC5A4, ADAM23, CLEC1A, ABCA10, NAA40, IDH2, AMY2A, GRAMD2B, COLGALT1, EHHADH, CADPS, MMP16, RNASE4, MMP12, SGMS1, PTPRB, LRRC8B, RGS22, GSDMB, RERGL, KATNAL1, PLA2G4D, MEOX2, TINAGL1, ASPM, BCO2, DMC1, CYP4F11, TCF12, CYP7B1, APLF, KIF20A, VIM, PTGFRN, BNIPL, H1-5, ZNF676, CIP2A, DEFB1, MMRN1, MAP1B, GPM6A, EMCN, GK, UPK3BL1, BIRC5, DCAF15, EYA1, RAI2, RIC3, SLC25A27, DONSON, ACER1, PDGFRA, ULK4, EFHD1, PREX2, ASAH1, FBXO45, DAB2, ZHX1, GIMAP7, PLAU, CPNE3, IL21R, UBALD2, WRAP53, RORA, ADAMTSL1, SAE1, RELN, ADGRL3, MELTF, EDNRB, CDCA5, TIE1, AP2M1, KLK13, TCIM, HENMT1, NSA2, KARS1, SNED1, MRPS18C, XG, SLC22A17, H3C2, RNF213, RTL5, PRKCI, AMY1C, HCFC1, CUBN, GABBR1, PRIM1, GEM, GFRA1, ESM1, ADAMTS5, SLC47A1, TNFRSF21, TRIP13, ITIH5, RPL26, PMP22, HAUS6, PALMD, RUMY3, GRIA2, SERINC1, NDC1, MCOLN3, HDC, DDX39A, FIGNL1, GABRG3, GLT8D2, DHFR, CMA1, RBM14, EGFL6, RAD21, BTN3A2, C3orf52, HOXC4, ZNF273, SGO1, SULT1C4, UPK1A, COG5, NEGR1, IL2RA, APEX2, RFXANK, RAD18, ADGRG1, SERPING1, LIN52, PRUNE2, CRISP3, ADAM32, A2M, GGH, SLF1, RASD1, CILP, SERPINB1, FBXL5, DKC1, CNFN, HLA-G, RORB, FAM171B, TNNT1, ZNF737, CEP128, ASPA, PLTP, RFC5, DSG1, CHN2, IRAK2, VEGFA, TMPO, OGN, NDNF, DOK6, C18orf54, NEMP1, SLC25A5, ADGRA2, GINS2, FRMD4B, ETFDH, SAMD5, ZNF135, EMC8, PLK4, PCDH19, AKR1B1, ZNF473, ZNF516, LYN, HELB, ZNF254, TACC3, TMEM184B, H4C1, CDC50B, TM7SF2, THOC3, DIAPH2, WDHD1, SPIN4, PKHD1L1, PAIP2B, CPED1, CPZ, CGNL1, WNT16, VDR, ZNF709, FMO2, ERAL1, NFIX, ATP1A2, POC1A, SAT2, EPB41L3, PRRT2, GAS2L3, SLC29A2, LMO3, TNFSF10, OAS1, INTS7, CLN6, SGO2, MST1R, AMY2B, ECI2, HMMR, GALNT11, BRCA2, MAP3K12, CTSO, KRT78, CDKL1, H2AX, RUNDC3B, ZNF257, PDCD10, ENTREP1, KCNRG, SIPA1L3, PGK1, RFWD3, NCAM1, CCSER2, QSOX2, OSBPL1A, SALL1, ZNF521, CRYAB, SBSN, CCL15, XRCC3, SPART, YEATS2, CNTN4, RASEF, CAVIN2, CYP27A1, FN3KRP, SYCP2, NT5DC4

Column: pone.0097842.s003.xlsx-Hoja1-Table_S2_TaqMan_assays_from_Applied_Biosystems
Caption: selected for validation with a qRT-PCR technique in 27 CC samples and 6 controls (**Table S2**)  Expression and copy number assays using TaqMan probes (Applied Biosystems). (XLSX)  Click here for additional data file
Genes (30): ZWINT, PLSCR1, TYMS, SYCP2, NUSAP1, MCM2, NAALADL1, PLSCR4, TOP2A, CDKN3, CCNB2, ECT2, CLDN1, NLGN1, RRM2, EDN3, PARP1, PCNA, GAPDH, RFC4, PRC1, CCN5, CKS2, CFD, SMC4, MKI67, CDC20, CDKN2A, PLOD2, CDK1

Column: pone.0097842.s006.xlsx-TS5-Unnamed_1
Caption: ion homeostasis and the APC/C-dependent proteasomal ubiquitin-dependent protein catabolic process (see Table 5 and **Table S5**)  Genes of some biological processes enriched or associated to 3q in the set of genes deregulated exclusively in high-CN tumors. a. The gene expression value (fold change) of these genes are indicated in Table S1.(XLSX)  Click here for additional data file
Genes (80): ELMO1, CXCL12, PSMC1, SEMA5A, TRIM13, PSMC4, PSMD11, TNFRSF10D, PSMB8, YARS1, MEF2C, PSMB3, EGLN3, TNFRSF21, GAPDH, ANG, SGMS1, APBB1, PKM, BLID, CLU, ECT2, E2F1, PPP5C, TXNDC12, TRAF4, GPI, BCAP29, PDCD10, HK2, ALDOA, ENO1, KCNRG, BCL2, DDIAS, MEOX2, PSMD2, BCAP31, PSMA6, TCIM, IL1B, UBE2V1, BCL2L1, MINDY3, EDARADD, GRIK2, PSMB4, IFI6, MMP14, LEPR, DRAM1, PPT1, VCP, TRAF3, LAMA5, TNFRSF10A, ECE1, KDR, ACVRL1, PSMB2, PSMA5, TNFRSF12A, ADPGK, CSE1L, ANGPT2, CXCL8, ATP2C1, LDHA, HAND2, GSN, PDCD4, KALRN, CCN2, TRAF2, PGK1, PSMD3, PSME2, PSMB5, PFKP, VAV2

Column: pone.0097842.s004.xlsx-TS3-Table_S3_Status_of_copy_number_of_the_862_genes_deregulated_exclusively_in_high-CN_tumors_a
Caption: 4–5 (n = 118), 1–3 (n = 370), or no (n = 295) tumors (**Table S3**)  Status of copy number of the 862 genes deregulated exclusively in high-CN tumors. a. The values of gene expression (fold change) of all these genes are indicated in Table S1. b. All losses were of 1 copy. Combined genes are those that were deleted in some and amplified in other tumors.(XLSX)  Click here for additional data file
Genes (798): SLC6A8, TMEM54, BCL2, GPT2, HK2, TUBB4B, PFKFB4, IFIT3, ANKS1B, PXDN, EIF4A3, MBD5, EPHA6, ZNF257, MAN1C1, ABCA9, PDCD10, NDNF, ADGRL4, FAAP24, DHRS13, AMPD3, RFXANK, ZNF492, PCSK5, PCOLCE, TNFRSF12A, NDUFAB1, SEMA5A, SNX10, ZNF583, DOK6, CSMD3, FBN1, WDR17, TM4SF18, ZNF473, UNG, MSRB1, RNASE4, SELENOM, GJB4, RAI2, CTSO, CDC50B, LHFPL6, PKIG, TCF4, PKM, EML2, H2AC7, SMPDL3B, MICOS10-NBL1, ALDH9A1, IPO9, ZEB1, DCLK2, TMEM184B, ATP1A1, PROS1, RPL15, LDHA, ABI3BP, PXYLP1, HAUS6, BCAR3, VCP, SIPA1L3, PSME2, PTPRD, APEX2, SLC25A5, MYO3A, TNFRSF10D, COMMD2, SALL4, SFXN1, CLDN16, TTC28, H2BC21, EFTUD2, TAFA2, SPATA6, PCDHB2, PLAT, ULBP3, PGP, MTMR10, NCF2, CLU, SLC29A2, NPY1R, LMNB2, SENP2, GIMAP7, MGP, USP10, PSRC1, ACTMAP, ZFPM2, HEPH, SUV39H2, RAD23A, SENP5, DCTPP1, EDARADD, PCDHB13, PIMREG, EZH1, RSPO3, TOR3A, PSMB3, EMC9, PAPPA, BCL2L1, CDK4, FAM180A, GLT8D2, RAB11FIP2, LRRFIP1, PAFAH1B3, TRAF3, TANC2, SERINC2, ZNFX1, MYLK, NFIX, XYLT1, PLXNA1, ACAT1, SNRNP25, IGIP, ARRB1, THOC3, FMOD, LRP1, FGF7, PRELP, NOSTRIN, PARP2, PRPF4, RPL21, ZNF85, ALDH1A2, PRDX4, ZNF880, RARRES2, ADAM33, ADGRG1, GJB3, NMT2, ADPGK, PODN, AKT3, GUCY1A2, FYCO1, TIMM8A, PCDHB16, PSMB4, WDR62, RIMS2, PIK3R1, ZNF582, ADAR, RBBP7, ABCD1, H2BC18, CYP1B1, LAPTM4B, THRA, TNNT1, NBL1, PLSCR1, GSS, MRPL51, SYNGR1, MLLT11, OR2B6, SMS, NIPSNAP3B, POLR2H, ZFP64, GIMAP8, COG5, NAA50, HS2ST1, GOLGA6L10, SNED1, UTP4, FCGR3B, UMPS, ILRUN, TMEM41A, AASS, ANO4, MTCL3, BLID, MRPS18C, GOLGA6B, GOLGA6L9, CPXM1, AP2M1, COL6A3, RPN1, NCEH1, RBPMS, SOCS2, MRPL17, IGFBP7, TTLL3, ATF5, SRXN1, OSGEP, CCSER1, SLC5A4, CCN2, KALRN, PCCB, FGD5, FZD4, KLHL35, CEP250, LIN52, PHF19, MSH6, HOXC9, MINDY3, UQCC2, UBE2V1, SORBS1, PGK1, PAIP2B, NOMO3, RPP25, SERPING1, GBP5, ZCCHC24, WDR54, GNA14, DCHS1, DAB2, PSMB2, N4BP2L2, NEGR1, COL3A1, GAPDH, PGM5, YARS1, RASA4, LPAR6, RAD9B, VRK1, VSTM4, DBR1, COLEC12, CXCL12, KCNS1, TRAF2, BDH2, CPOX, DRAM1, RPN2, CPEB3, SESN1, HPRT1, DIXDC1, EGFL6, PDIA4, ESM1, QTRT2, PVR, IDH2, EHHADH, TSPYL2, PSMC4, STAG3, PLA2G4A, AEBP1, ROR1, WNK1, SGMS1, ACAD9, LEPR, GLIPR2, COA7, PTGFR, PALM, EIF4EBP1, COX17, NCOA1, DNAJB4, PALB2, MOXD1, SLC38A1, LRRC8D, PDGFRA, FAM114A1, IFI6, GEM, CNRIP1, DDR2, ERCC6L2, SVEP1, RASA4B, PEDS1-UBE2V1, ATAD2, MBOAT7, TOMM34, NACC1, SLC25A27, ZNF737, TNFRSF10A, EIF4G1, DTWD1, SLC1A5, ELAVL2, LHX2, CLK1, GSK3B, CD274, TRIM13, ARL6IP6, H4C14, SNRNP40, ANKLE2, BOLA3, DYNC2I2, SMPDL3A, RCCD1, NUP205, PPP4C, MAD2L2, SNURF, GNPTAB, ILF2, SMG9, PSMD2, TUBG1, SAT2, RHPN2, IRAK1, IRAK1BP1, MLF1, SLC9B2, AGMAT, PSMA5, OMD, SEMA6D, EDNRB, ERAL1, IL4R, PRAG1, HCCS, GRIK2, CXCL9, YPEL5, ZNF117, PRRX1, STXBP5L, MET, DKC1, TRPV4, LY6K, SPRY4, FOXRED2, CYRIA, ANG, SLC19A2, TEK, LANCL1, PSMB5, RTP4, RPL26, ABCA5, DTYMK, TMEM63B, TBC1D4, NUP107, MARVELD3, CORO2A, SLC9A1, KRT17, ZNF544, CUBN, HPGDS, ISOC1, SLC5A3, RASSF9, HLCS, ERI3, TGFB3, TJP1, KPNA5, DDIAS, ITPR2, P2RY14, FANCE, ESYT3, CCSER2, TDP1, HDHD5, RCN3, EMC1, MLLT10, RHOBTB1, CACNA1C, C7, FBXO45, MORC4, ABCG1, FHL5, DCAF15, DONSON, ZNF25, DARS2, NOP56, NYNRIN, AXIN2, CDH11, CEP19, PDXK, ALDOA, ANKRD44, AARS1, NOMO2, EGLN3, TUBB, CYP7B1, CREBRF, CALCRL, TRIM28, MST1R, GGT5, ADGRB3, PLSCR4, LOXL2, ABCC9, ABCA10, SMG5, DENND2A, PARP9, LAMA5, ANGPT2, MAN1A1, NPC1, SYMPK, PSMD11, PTGFRN, PXMP2, NBEA, MEIS1, TSHZ1, HAUS5, H2AC25, HOXC4, TMT1A, CDCA4, GSN, APBB1, CXCL10, A2M, GPI, MEA1, AKR1B1, PUDP, TDRD3, TRAF4, GPM6A, RPL9, LSG1, SULT1A3, MAML3, PEAK1, CSGALNACT1, CIRBP, TPST1, SLC8A1, ZNF471, ZNF695, SLX1B, ACACB, BICC1, GPR143, VSIG1, KARS1, HSD17B11, CXorf38, APLN, PRSS23, REC8, ACVRL1, CD248, TRAIP, PRTG, FBLN2, PBX3, PRKDC, CRISPLD2, CABLES2, CEP85L, RAE1, ISLR, PLOD3, XPO5, GGH, LIPH, FAM3D, IL12RB2, FAM20A, KCNJ8, BAIAP2L1, GIMAP6, PPT1, WDR53, PRKN, CEP72, CCDC107, PCDHB15, PRKCI, SNRK, L3MBTL3, COLGALT1, LUM, TREM1, KHDRBS3, SH3BGRL, RUVBL2, HOXC6, PRELID2, HMGB3, CNTN4, RRM1, RERG, MRPS6, TINAGL1, DAAM2, MPP7, SGCD, PHKG2, CMC2, MRPS15, H1-3, THOC6, PRDM15, PPFIA2, TIE1, CLDN1, SLC43A3, ACOX3, MEOX2, PABPC5, PDE1A, ACOT9, VAV2, H1-6, PDGFRB, NR2C2AP, MRPS12, MRGBP, ADAMTSL1, ENO1, UCHL1, PI16, ANTXR1, MYORG, MMRN2, UBE2E2, BCAP31, ZC3H6, LSAMP, VGLL3, DIAPH2, UPK3BL1, ME3, S100A4, CBX7, EPHB2, ACADSB, GALNT11, ADAMTS10, PIGX, ZHX1, HGF, CCDC134, GEMIN7, IL1B, TAGLN2, ADAM22, TBX15, CCDC6, SKP2, BLTP3A, AOX1, GAS7, MYH11, OAS1, HCFC1, PEDS1, ITGB4, SELP, CXCL8, KCTD5, CLIP3, HAND2, PSMC1, TXNDC12, SMC2, POLE3, CLPTM1, ZNF608, ZNF135, RPS12, NOMO1, REEP4, MYO19, SCNN1B, PSMB8, AGRN, CNIH4, PPP5C, TNFRSF21, WDR5, SMYD2, LEPROT, EIF4E3, RNF19B, PDCD4, EIF2S2, CCDC80, KDR, ULK4, E2F1, APOO, CCDC77, ELMO1, SLC30A4, XK, PTGER2, APOL1, TACC1, CXCL11, GASK1B, CEP112, KRTCAP3, LAGE3, NAA40, PSMD3, PTGIS, LRP8, GINS3, GALNT2, TOP3A, EMC8, SOCS5, XRCC3, SHKBP1, SLC2A1, IL1R1, PCDHB6, CDH5, NUP85, ABRAXAS1, RAB3IP, JAM3, MRC2, ARMH4, CBLC, CNTN1, CSTF2, FNDC3B, EFNA1, BCAT2, KIAA0408, C1orf21, ALKBH6, TMBIM4, FOLR2, MEF2C, RBM14, ALG3, TFPI, ABCB1, RUFY3, RNF168, ERV3-1, PTCH1, MELTF, RHOJ, DORIP1, SYTL4, ECI1, FRZB, TIMM50, NIPAL2, MMP14, PCDHGA11, H2AX, CCL21, TBCCD1, COL24A1, NTS, ADD1, ATXN7L1, EFEMP2, EIF2B5, APBB2, AP2S1, KCNK1, MFHAS1, JAG2, AJUBA, ZNF486, RPS23, NUP93, HABP4, BST2, TMEM106C, SLX1A, KPNA1, H4C15, PFKP, HS6ST2, MIS18A, H2AZ2, IGF2BP2, ECE1, KCNRG, WARS1, PDGFRL, FBXL5, CMPK2, CALCOCO1, TMEM100, GTF2E1, ADAMDEC1, GYPC, MMP2, ACKR1, SULT1A4, UBR7, LIMCH1, ADRA2A, CLN6, ZNF385D, UST, RUVBL1, ZNF208, BORCS7, SAE1, FGD6, RANBP1, HSPA12A, GART, PPP2R5A, BNC2, BAZ2B, CSE1L, TTI1, SHMT2, EXOSC2, SLC9A7, MSL2, TCIM, ZNF709, NR3C2, CALR, ABCC3, MRPL37, EIF4B, CAMLG, PSMA6, EPB41L3, ZRANB1, DNMT3B, PDK4, RASEF, ARHGEF25, RANGAP1, CEP78, ABCF3, RASSF8, H2BC12L, IRF9, FCGR3A, MOV10, HINT2, STXBP5, SDHA, PGAP6, MTURN, BCAP29, CX3CR1, SYT11, FZD6, RSRC1, PDIA5, NEFH, ANTXR2
